Paper: PMC5472503
Source: Rummagene, which extracts columns of genes from supplementary tables. Genes are given as human symbols even where the study used another organism, and not in the table's order.

Column: 12035_2016_Article_334.nxml--Symbol
Caption: that protein. The top 30 human proteins, adjusted for size, are given in Table **2**  Number of peptides homologous to a respective human protein sequencesGATSSEC23AETFDHEBF2SLC25A40ARMCX4CD274PLA2G3TRIM65C6orf136HMOX2APBA3CELMX1AMACRSTACDDX5AGKASIC1CTAGE1CCT2LGMNPLCL1HNF1BGABRB3MX2CACNA2D3SLC7A1PFKFB3ACOXL
Genes (29): ACOXL, PLA2G3, SLC25A40, CEL, ARMCX4, C6orf136, ASIC1, STAC, APBA3, LGMN, MX1, AGK, AMACR, SEC23A, PLCL1, EBF2, PFKFB3, CACNA2D3, CD274, ETFDH, GABRB3, HMOX2, SLC7A1, MX2, DDX5, CCT2, HNF1B, CTAGE1, TRIM65
